Gene lists read by software from the paper's tables and supplementary files (Rummagene). Names were converted to human gene symbols, whatever the organism studied; row order is not kept.

Genes (130): ABCC3, ALOX5, AOAH, AQP9, AZGP1, BCAT1, BTK, C1QA, C1QB, C1QC, C1orf162, C3AR1, C5AR1, CCL18, CCL5, CD14, CD163, CD163L1, CD300A, CD33, CD37, CD48, CD52, CD53, CD69, CD84, CD86, CHIT1, CISH, CLEC7A, CORO1A, CPNE4, CSF1R, CTSS, CXCL10, CXCL16, CXCR4, CYBB, DOCK2, DOK2, EDN1, EMILIN2, EVI2A, EVI2B, FCER1G, FCGR2A, FCGR2B, FERMT3, FGR, FPR1, FPR3, GAPT, GLIPR1, GNA15, GPD1L, GPR183, GPR65, GZMK, HCK, HCST, HLA-DMB, HMOX1, IDO1, IGSF6, IKZF1, IL10RA, IL6, IL7R, ITGA4, ITGAL, ITGAM, ITGAX, ITGB2, ITK, KCNMA1, LCP1, LGALS9, LILRB1, LILRB2, LILRB5, LRP1B, LYZ, MCOLN3, MMP9, MNDA, MPZL2, MS4A4A, MS4A6A, MSC, MSR1, MYO1F, NCF2, NCF4, NCKAP1L, NETO2, NLRC4, PARVG, PLA2G7, PLEK, PTPRC, PYHIN1, RAC2, RASSF2, RGS1, RNASE2, RNASE6, RORB, RRM2, S100A8, S100A9, SAMSN1, SERPINE1, SFRP2, SIGLEC1, SLAMF7, SLAMF8, SLC27A2, SLC38A3, SLCO2B1, SPI1, STAB1, STC1, TBXAS1, TLR7, TLR8, TREM2, TYROBP, VAV1, VNN2, VSIG4
Column: Table1.xlsx-selected_columns-id

Paper: PMC12586000
